Gene lists read by software from the paper's tables and supplementary files (Rummagene). Names were converted to human gene symbols, whatever the organism studied; row order is not kept.

Genes (14): IL9 CSF3 IL15 CXCL10 IL17A CCL5 IL7 IL2 IL5 LIF CSF1 IL3 IL13 CXCL9
Column: pnas.2402954121.sapp.pdf-0-Unnamed_0

Paper: PMC11513907
